Paper: PMC5831854 (part 1 of 2)
Source: Rummagene, which extracts columns of genes from supplementary tables. Genes are given as human symbols even where the study used another organism, and not in the table's order.

Column: 40478_2018_524_MOESM5_ESM.xlsx-Sheet1-Unnamed_1
Caption: to organize the proteome into a network of biologically meaningful modules of co-expressed proteins [4**5**]  Table S5. Protein co-expression network analysis by WGCNA. Network analysis of the entire proteomic data set from all AD and control cases identified 24 network modules, M1 to M24, coded by different colors according to the convention of WGCNA. Proteins that were not assigned to any module were coded by the color grey in M0. The complete list of proteins in each module and their module membership values (kME) are provided. (XLSX 724 kb)
Genes (1955): A2M, AAK1, AARS1, AASDHPPT, ABAT, ABCE1, ABCF1, ABHD10, ABI1, ABI2, ABLIM1, ABLIM2, ABR, ACAA1, ACAA2, ACACA, ACAD9, ACADM, ACADS, ACADSB, ACADVL, ACAT1, ACAT2, ACLY, ACO1, ACO2, ACOT7, ACOT9, ACOX1, ACP1, ACSL3, ACSL6, ACSS1, ACTB, ACTBL2, ACTN1, ACTN2, ACTN4, ACTR10, ACTR1A, ACTR1B, ACTR2, ACTR3, ACTR3B, ACYP1, ACYP2, ADAM10, ADAM22, ADAM23, ADAP1, ADAR, ADD1, ADD2, ADD3, ADH5, ADPRS, ADSS2, AFDN, AFG3L2, AGAP3, AGFG1, AGK, AGL, AGPAT1, AGRN, AGT, AHCY, AHCYL1, AHCYL2, AHNAK, AHSA1, AIFM1, AIMP1, AK1, AK3, AK4, AK5, AKAP12, AKAP5, AKR1A1, AKR1B1, AKR7A2, ALAD, ALB, ALCAM, ALDH1A1, ALDH1L1, ALDH2, ALDH3A2, ALDH4A1, ALDH5A1, ALDH6A1, ALDH7A1, ALDH9A1, ALDOA, ALDOC, ALYREF, AMER2, AMPD2, AMPH, ANK1, ANK2, ANK3, ANKFY1, ANKMY2, ANKS1B, ANLN, ANXA1, ANXA11, ANXA2, ANXA4, ANXA5, ANXA6, ANXA7, AP1B1, AP1G1, AP1M1, AP1S1, AP2A1, AP2A2, AP2B1, AP2M1, AP2S1, AP3B2, AP3D1, AP3M1, AP3M2, APBB1, APEH, APEX1, APLP1, APMAP, APOA1, APOD, APOE, APOL2, APOO, APOOL, APP, APPL1, APPL2, AQP1, AQP4, ARCN1, ARF3, ARF4, ARF5, ARF6, ARFGAP1, ARFGAP2, ARFGEF2, ARFGEF3, ARFIP2, ARHGAP1, ARHGAP26, ARHGAP35, ARHGDIA, ARHGEF2, ARL15, ARL3, ARL6IP5, ARPC1A, ARPC2, ARPC3, ARPC4, ARPC5L, ARRB1, ASAH1, ASAP1, ASL, ASPH, ASRGL1, ASTN1, ATAD3A, ATG4B, ATG7, ATG9A, ATIC, ATL1, ATL3, ATP1A1, ATP1A2, ATP1A3, ATP1B1, ATP1B2, ATP2A2, ATP2B1, ATP2B2, ATP2B3, ATP2B4, ATP5F1A, ATP5F1B, ATP5F1C, ATP5F1D, ATP5MF, ATP5MG, ATP5PB, ATP5PD, ATP5PF, ATP5PO, ATP6AP1, ATP6V0A1, ATP6V0C, ATP6V0D1, ATP6V1A, ATP6V1B2, ATP6V1C1, ATP6V1D, ATP6V1E1, ATP6V1F, ATP6V1G2, ATP6V1H, ATP8A1, ATP9A, ATPAF1, ATXN10, AUH, AVL9, BAG5, BAG6, BAIAP2, BASP1, BCAM, BCAN, BCAP29, BCAP31, BCAS1, BCKDHA, BCL2L13, BCS1L, BDH1, BIN1, BLMH, BLVRA, BLVRB, BPNT1, BRI3BP, BROX, BRSK1, BRSK2, BSG, BSN, BTBD8, BTF3, BUB3, BZW1, C12orf57, C1QBP, C2CD2, C2CD2L, C2CD5, C3, CA1, CA2, CA4, CAB39, CAB39L, CACNA1A, CACNA2D1, CACYBP, CADM1, CADM2, CADM3, CADM4, CADPS, CALB1, CALB2, CALM1, CALR, CALU, CAMK1, CAMK1D, CAMK2A, CAMK2B, CAMK2D, CAMK2G, CAMK4, CAMKK1, CAMKK2, CAMKV, CAMSAP2, CAMSAP3, CAND1, CANX, CAP1, CAP2, CAPG, CAPN1, CAPN2, CAPN5, CAPNS1, CAPRIN1, CAPZA1, CAPZA2, CAPZB, CARMIL2, CARNS1, CARS1, CASK, CASKIN1, CAST, CAT, CAVIN1, CBR1, CBR3, CBX3, CCAR2, CCDC6, CCDC90B, CCNY, CCT2, CCT3, CCT4, CCT5, CCT6A, CCT7, CCT8, CD44, CD47, CD81, CD82, CD9, CD99L2, CDC37, CDC42, CDC42BPB, CDC42EP1, CDC42EP4, CDC50A, CDH13, CDH2, CDK18, CDK5, CDK5RAP3, CDS2, CDV3, CELF2, CEND1, CEP170, CEP170B, CEP41, CFL1, CFL2, CHCHD3, CHCHD6, CHGA, CHGB, CHL1, CHMP4B, CHMP5, CHMP6, CHORDC1, CIAPIN1, CIRBP, CISD1, CIT, CKAP4, CKAP5, CKB, CKMT1A, CLASP1, CLASP2, CLCC1, CLDN11, CLIC1, CLIC4, CLINT1, CLIP1, CLIP2, CLPTM1, CLSTN1, CLTA, CLTB, CLTC, CLU, CMAS, CMBL, CMPK1, CMTM5, CNDP2, CNKSR2, CNN3, CNP, CNPY2, CNRIP1, CNTFR, CNTN1, CNTN2, CNTNAP1, CNTNAP2, COASY, COL18A1, COL4A1, COL4A2, COL6A1, COL6A2, COL6A3, COMT, COPA, COPB2, COPE, COPG1, COPS2, COPS3, COPS4, COPS5, COPS6, COPS7A, COPS8, CORO1A, CORO1B, CORO1C, CORO2B, COTL1, COX4I1, COX5A, COX5B, COX6B1, COX6C, COX7A2, COX7A2L, CP, CPE, CPLX1, CPLX2, CPNE3, CPNE5, CPNE6, CPPED1, CPT1A, CPT2, CRAT, CRIP2, CRK, CRKL, CRMP1, CRTAC1, CRTC1, CRYAB, CRYL1, CRYM, CRYZ, CS, CSDE1, CSE1L, CSNK2A1, CSNK2B, CSRP1, CST3, CSTB, CTNNA1, CTNNA2, CTNNB1, CTNND1, CTNND2, CTSB, CTSD, CTTN, CUL1, CUL2, CUL3, CUL4B, CUL5, CXADR, CYB5B, CYB5R1, CYB5R2, CYB5R3, CYC1, CYCS, CYFIP1, CYFIP2, CYLD, CYRIA, CYRIB, DAGLA, DARS1, DBI, DBN1, DBNL, DCLK1, DCLK2, DCPH1, DCTN1, DCTN2, DCTN4, DCXR, DDAH1, DDAH2, DDB1, DDHD2, DDRGK1, DDX1, DDX17, DDX3X, DDX5, DDX6, DECR1, DENR, DGKB, DGKE, DGLUCY, DHRS4, DHRS7, DHX9, DIABLO, DIP2B, DIRAS1, DIRAS2, DKK3, DLAT, DLD, DLG1, DLG2, DLG3, DLG4, DLGAP1, DLST, DMD, DMTN, DMXL2, DNAJA1, DNAJA2, DNAJA3, DNAJB1, DNAJB2, DNAJB4, DNAJC11, DNAJC13, DNAJC5, DNAJC6, DNM1, DNM1L, DNM2, DNM3, DNPEP, DOCK4, DPP10, DPP3, DPP6, DPYSL2, DPYSL3, DPYSL4, DPYSL5, DRG2, DST, DSTN, DTD1, DTNA, DUT, DYNC1H1, DYNC1I1, DYNC1I2, DYNC1LI1, DYNC1LI2, DYNLL2, DYNLT1, ECH1, ECHS1, ECI1, EEA1, EEF1A1, EEF1A2, EEF1B2, EEF1D, EEF1G, EEF2, EFHD2, EFTUD2, EGLN1, EHD1, EHD2, EHD3, EIF2AK2, EIF2S1, EIF2S2, EIF3A, EIF3B, EIF3C, EIF3E, EIF3F, EIF3J, EIF3L, EIF4A1, EIF4A2, EIF4A3, EIF4B, EIF4G1, EIF4G2, EIF4H, EIF5, EIF5A, EIF6, ELAVL1, ELOB, ELOC, ENAH, ENDOD1, ENO1, ENO2, ENOPH1, ENPP6, ENSA, EPB41L1, EPB41L2, EPB41L3, EPHA4, EPHX1, EPHX2, EPM2AIP1, EPN1, EPRS1, EPS15L1, ERC2, ERLIN2, ERMN, ERMP1, ERO1A, ERP29, ESD, ESYT1, ESYT2, ETF1, ETFA, ETFB, ETFDH, EXOC1, EXOC2, EXOC3, EXOC4, EXOC6B, EXOC8, EZR, F3, FABP3, FABP5, FABP7, FAF2, FAHD1, FAIM2, FAM120A, FAM162A, FARP1, FARSA, FARSB, FASN, FBXL16, FBXO2, FBXO44, FDPS, FDXR, FECH, FERMT2, FGA, FGB, FGG, FH, FHL1, FIS1, FKBP1A, FKBP2, FKBP3, FKBP4, FKBP8, FLII, FLNA, FLNB, FLOT1, FLOT2, FMN2, FMNL2, FN1, FN3K, FNTA, FSCN1, FSD1, FSD1L, FTH1, FTL, FTO, FUBP1, FUNDC2, FUS, FXYD6, FYN, G3BP2, G6PD, GABARAPL2, GABBR1, GABBR2, GABRA1, GABRB1, GABRB2, GABRG2, GAD1, GAD2, GANAB, GAP43, GAPDH, GAPVD1, GART, GAS7, GATD3, GBE1, GC, GCDH, GCLC, GCN1, GCSH, GDA, GDAP1, GDAP1L1, GDI1, GDI2, GDPD1, GET3, GFAP, GGA3, GGCT, GGT7, GIT1, GJA1, GLIPR2, GLO1, GLOD4, GLRX, GLRX3, GLS, GLTP, GLUD1, GLUL, GM2A, GMFB, GMPPA, GMPS, GNA11, GNA13, GNAI1, GNAI2, GNAI3, GNAO1, GNAQ, GNAS, GNAZ, GNB1, GNB2, GNB4, GNB5, GNG2, GNG3, GNG4, GNG7, GNL1, GNPDA1, GNPDA2, GORASP2, GOT1, GOT2, GPD1L, GPD2, GPHN, GPI, GPM6A, GPM6B, GPRIN1, GPS1, GPX1, GPX4, GRB2, GRHPR, GRIA1, GRIA2, GRIA4, GRIPAP1, GRM3, GRPEL1, GSK3A, GSK3B, GSN, GSR, GSS, GSTK1, GSTM2, GSTM3, GSTO1, GSTP1, GSTZ1, GUCY1A2, GUCY1B1, GUK1, GYG1, H1-2, H2BC12, H4C1, HACD3, HACL2, HADH, HADHA, HADHB, HAGH, HAPLN1, HAPLN2, HARS1, HBA1, HBB, HBD, HCN1, HDGF, HDHD2, HDLBP, HEBP1, HECTD4, HEPACAM, HGS, HIBADH, HIBCH, HINT1, HINT2, HIP1R, HK1, HMGB1, HMOX2, HNRNPA2B1, HNRNPA3, HNRNPAB, HNRNPC, HNRNPD, HNRNPDL, HNRNPH2, HNRNPH3, HNRNPK, HNRNPL, HNRNPM, HNRNPR, HNRNPU, HNRNPUL2, HOMER1, HP, HP1BP3, HPCA, HPCAL1, HPCAL4, HPRT1, HSBP1, HSD17B10, HSD17B12, HSD17B4, HSDL2, HSP90AA1, HSP90AB1, HSP90B1, HSPA12A, HSPA1B, HSPA2, HSPA4, HSPA4L, HSPA5, HSPA8, HSPA9, HSPB1, HSPB6, HSPD1, HSPE1, HSPG2, HSPH1, HTRA1, HTRA2, HTT, HUWE1, HYOU1, IARS1, IARS2, IBA57, ICAM5, IDH1, IDH2, IDH3A, IDH3B, IDH3G, IGSF21, IGSF8, ILF2, ILF3, IMMT, IMPA1, IMPDH2, INA, INF2, INPP1, INPP4A, INPP5A, IPO5, IPO7, IQSEC1, IQSEC2, IRGQ, ISOC1, ISOC2, IST1, ITGAV, ITGB1, ITGB8, ITPKA, ITPR1, ITSN1, IVD, JAM3, KARS1, KBTBD11, KCNA2, KCNAB2, KCNMA1, KCTD12, KCTD16, KGD4, KHDRBS1, KHSRP, KIAA0513, KIAA1217, KIF1A, KIF21A, KIF2A, KIF3A, KIF5B, KIF5C, KIFAP3, KLC1, KLC2, KPNA3, KPNA4, KPNB1, KRAS, KRT1, KRT10, KRT2, KRT9, KTN1, KYAT3, L1CAM, LAMA5, LAMB2, LAMC1, LAMTOR1, LAMTOR2, LANCL1, LANCL2, LAP3, LARP1, LARS1, LASP1, LCMT1, LCP1, LDHA, LDHB, LETM1, LGALS1, LGALS3BP, LGALSL, LGI1, LGI3, LHPP, LIN7A, LIPE, LLGL1, LMNA, LMNB2, LONP1, LRP1, LRPPRC, LRRC47, LRRC57, LRRC59, LRRC8A, LSAMP, LTA4H, LUC7L3, LYPLA2, LZIC, LZTFL1, MACF1, MACROH2A1, MADD, MAG, MAGED2, MAOA, MAOB, MAP1A, MAP1B, MAP1LC3A, MAP1S, MAP2, MAP2K1, MAP2K2, MAP2K4, MAP4, MAP6, MAP7D1, MAPK1, MAPK3, MAPK8IP3, MAPRE1, MAPRE2, MAPRE3, MAPT, MARCKS, MARCKSL1, MARK2, MARK3, MAT2A, MAT2B, MATR3, MBLAC2, MBP, MCAM, MCCC2, MCTS1, MDH1, MDH2, ME1, ME2, ME3, MECP2, MECR, METTL26, MFF, MFN2, MGLL, MGST3, MICOS13, MIF, MLC1, MLEC, MMUT, MOB1B, MOB4, MOG, MOGS, MPC2, MPI, MPP2, MPST, MRPL12, MSN, MT-CO2, MT-ND1, MT-ND3, MT-ND5, MTAP, MTARC2, MTCH1, MTCH2, MTCL3, MTDH, MTFR1L, MTHFD1, MTOR, MTPN, MTSS2, MTX1, MTX2, MTX3, MVB12B, MVP, MYADM, MYH10, MYH11, MYH14, MYH9, MYL12A, MYL6, MYLK, MYO18A, MYO5A, MYO6, NACA, NADK2, NAGK, NAMPT, NANS, NAP1L1, NAP1L4, NAPA, NAPB, NAPG, NARS1, NAXD, NAXE, NBEA, NCALD, NCAM1, NCAM2, NCAN, NCDN, NCEH1, NCKAP1, NCKIPSD, NCOA7, NCS1, NDEL1, NDRG1, NDRG2, NDRG3, NDRG4, NDUFA10, NDUFA12, NDUFA13, NDUFA2, NDUFA3, NDUFA5, NDUFA6, NDUFA7, NDUFA8, NDUFA9, NDUFAB1, NDUFB11, NDUFB4, NDUFB5, NDUFB6, NDUFB7, NDUFB8, NDUFB9, NDUFS1, NDUFS2, NDUFS3, NDUFS4, NDUFS5, NDUFS6, NDUFS7, NDUFS8, NDUFV1, NDUFV2, NEBL, NECAB1, NECAB2, NECAP1, NECTIN1, NEFH, NEFL, NEFM, NEGR1, NF1, NFASC, NFS1, NHERF1, NID2, NIF3L1, NIPSNAP1, NIPSNAP2, NIPSNAP3A, NIT2, NLGN4X, NME1, NME3, NMT1, NNT, NOL3, NONO, NOP56, NOP58, NOVA1, NPC1, NPEPPS, NPLOC4, NPM1, NPTN, NPTX1, NPTXR, NQO2, NRBP1, NRCAM, NRN1, NRXN1, NRXN3, NSF, NSFL1C, NT5C, NT5C2, NT5DC1, NT5E, NTM, NUCKS1, NUCLEOLIN, NUDC, NUDCD2, NUDCD3, NUDT16, NUDT3, NUDT4, NUMA1, NUP62, NUTF2, OAT, OCIAD1, OGDH, OGDHL, OGT, OLA1, OMG, OPA1, OPALIN, OPCML, OPTN, OSBP, OSBPL1A, OSBPL8, OSTF1, OTUB1, OXCT1, OXR1, OXSR1, P4HB, PA2G4, PABPC1, PACS1, PACSIN1, PADI2, PAFAH1B1, PAFAH1B2, PAFAH1B3, PAICS, PAIP1, PAK1, PALM, PALM2AKAP2, PANK4, PARK7, PARP1, PBXIP1, PC, PCBD1, PCBP1, PCBP2, PCCA, PCCB, PCDH1, PCDH9, PCLO, PCMT1, PCSK1N, PCYOX1, PCYT2, PDAP1, PDCD5, PDCD6, PDCD6IP, PDE1A, PDE1B, PDE2A, PDE6D, PDHA1, PDHB, PDHX, PDIA3, PDIA4, PDIA6, PDK2, PDK3, PDP1, PDXK, PDXP, PEA15, PEBP1, PEF1, PEX19, PEX5L, PFAS, PFDN1, PFDN2, PFDN4, PFDN5, PFDN6, PFKFB2, PFKL, PFKM, PFKP, PFN1, PFN2, PGAM1, PGD, PGK1, PGLS, PGM1, PGM2, PGM2L1, PGM3, PGP, PGRMC1, PGRMC2, PHACTR1, PHB1, PHB2, PHF24, PHGDH, PHYHIP, PHYHIPL, PI4KA, PICALM, PIN1, PIP4K2A, PIP4K2B, PIP4K2C, PIP5K1C, PIR, PITHD1, PITPNA, PITPNB, PKM, PKP4, PLAA, PLCB1, PLCD1, PLCD3, PLCG1, PLCL1, PLEC, PLEKHB1, PLIN3, PLLP, PLP1, PLPBP, PLPP3, PLS3, PLXNA1, PLXNA4, PMP2, PMPCB, PMVK, PNP, PNPO, PON2, POR, POTEF, PPA1, PPA2, PPFIA2, PPFIA3, PPFIA4, PPIA, PPIB, PPIF, PPM1A, PPM1F, PPM1H, PPME1, PPP1CB, PPP1R12A, PPP1R14A, PPP1R21, PPP1R7, PPP2R1A, PPP2R5D, PPP2R5E, PPP3CA, PPP3CB, PPP3R1, PPP5C, PRAF2, PRDX1, PRDX2, PRDX3, PRDX5, PRDX6, PREP, PREPL, PRKACA, PRKACB, PRKAR2A, PRKAR2B, PRKCA, PRKCB, PRKCE, PRKCG, PRKCSH, PRKDC, PRKRA, PRMT5, PRNP, PRPF19, PRPSAP1, PRRT2, PRRT3, PRXL2A, PSAP, PSAT1, PSD3, PSIP1, PSMA1, PSMA2, PSMA3, PSMA4, PSMA5, PSMA6, PSMB1, PSMB2, PSMB3, PSMB4, PSMB5, PSMC1, PSMC2, PSMC3, PSMC4, PSMC5, PSMC6, PSMD1, PSMD11, PSMD12, PSMD13, PSMD14, PSMD2, PSMD3, PSMD4, PSMD5, PSMD6, PSME1, PSME2, PSPC1, PTGDS, PTGES2, PTGES3, PTGR1, PTGR2, PTK2, PTK2B, PTPA, PTPN11, PTPN23, PTPRA, PTPRD, PTPRS, PTPRZ1, PTRHD1, PUDP, PURA, PURB, PYGB, PYGM, PYM1, QDPR, RAB10, RAB11B, RAB11FIP5, RAB12, RAB14, RAB18, RAB1A, RAB1B, RAB21, RAB23, RAB27B, RAB2A, RAB35, RAB3A, RAB3C, RAB3GAP1, RAB3GAP2, RAB4A, RAB4B, RAB5A, RAB5B, RAB5C, RAB6B, RAB7A, RAB8B, RABEP1, RABGAP1, RABGGTA, RABL6, RAC1, RACK1, RAD23A, RAD23B, RALA, RALB, RAN, RANBP1, RANBP6, RANGAP1, RAP1B, RAP1GAP, RAP1GAP2, RAP1GDS1, RAP2A, RAP2B, RAPGEF2, RARS1, RASAL2, RASGRF2, RBM39, RBP1, RBSN, RCN1, RCN2, RDH11, RDH13, RDX, RELCH, RETREG2, RGN, RGS6, RGS7, RHOA, RHOB, RHOC, RHOG, RHOT1, RIC8A, RIDA, RIMS1, RLBP1, RMDN3, RNF170, RNH1, RO60, ROCK2, ROGDI, RPH3A, RPL10, RPL10A, RPL12, RPL13, RPL18, RPL22, RPL23, RPL24, RPL27, RPL29, RPL3, RPL4, RPL5, RPL6, RPL7, RPL7A, RPL9, RPLP0, RPLP1, RPLP2, RPN1, RPN2, RPS14, RPS15, RPS16, RPS17, RPS18, RPS19, RPS2, RPS20, RPS24, RPS3, RPS3A, RPS4X, RPS5, RPS6, RPS6KA2, RPS7, RPS8, RPS9, RPSA, RRBP1, RSU1, RTCB, RTN1, RTN3, RTN4, RUFY3, RUVBL1, RUVBL2, RYR2, S100A1, S100A13, S100A9, S100B, SACM1L, SAE1, SAMHD1, SAMM50, SAR1A, SAR1B, SBF1, SCAI, SCAMP1, SCAMP3, SCAMP5, SCARB2, SCCPDH, SCD5, SCFD1, SCG2, SCG3, SCN1A, SCN2A, SCP2, SCRN1, SDCBP, SDHA, SDHB, SDR39U1, SEC14L2, SEC22B, SEC23A, SEC24C, SELENBP1, SEPTIN10, SEPTIN11, SEPTIN4, SEPTIN9, SERPINA1, SERPINA3, SERPINB6, SERPINE2, SET, SF3A1, SF3B3, SFPQ, SFXN1, SFXN3, SFXN5, SGIP1, SGTA, SGTB, SH3BGRL, SH3BGRL2, SH3BGRL3, SH3GL1, SH3GL2, SH3GL3, SH3GLB1, SH3GLB2, SH3KBP1, SHANK3, SHTN1, SIRPA, SIRT2, SIRT5, SKIC3, SKIC8, SKP1, SLC12A2, SLC12A5, SLC16A1, SLC17A7, SLC1A2, SLC1A3, SLC1A4, SLC24A2, SLC25A11, SLC25A12, SLC25A13, SLC25A22, SLC25A24, SLC25A25, SLC25A27, SLC25A3, SLC25A4, SLC25A46, SLC25A5, SLC25A6, SLC2A3, SLC32A1, SLC3A2, SLC41A3, SLC44A1, SLC44A2, SLC4A1, SLC4A10, SLC4A4, SLC6A1, SLC6A17, SLC7A14, SLC7A5, SLC8A1, SLC8A2, SLK, SMAP1, SMS, SNAP25, SNAP91, SNCA, SNCB, SNCG, SND1, SNPH, SNRNP200, SNRNP70, SNRPB, SNRPD1, SNRPE, SNTA1, SNX1, SNX2, SNX27, SNX30, SNX4, SNX5, SOD1, SOD2, SORBS1, SORD, SORT1, SPARCL1, SPR, SPTA1, SPTAN1, SPTB, SPTBN1, SPTBN2, SPTBN4, SRC, SRCIN1, SRGAP2, SRGAP3, SRI, SRM, SRP54, SRPK2, SRR, SSB, SSBP1, SSR4, ST13, STAM, STAT3, STIP1, STK39, STMN1, STOM, STOML2, STRAP, STRIP1, STRN, STX12, STX1A, STX1B, STX4, STX6, STX7, STXBP1, STXBP3, STXBP5, STXBP5L, SUCLA2, SUCLG1, SUCLG2, SUGT1, SULT4A1, SV2A, SV2B, SVIP, SVOP, SYN1, SYN2, SYN3, SYNCRIP, SYNE1, SYNGAP1, SYNGR1, SYNGR3, SYNJ1, SYNPO, SYP, SYT1, SYT11, SYT12, SYT7, TACO1, TAGLN, TAGLN2, TAGLN3, TALDO1, TARDBP, TARS1, TBC1D10B, TBC1D17, TBC1D24, TBCA, TBCB, TBCD, TBK1, TCEAL3, TCP1, TCP11L1, TECR, TF, TFAM, TFG, TGM2, THNSL1, THOP1, THTPA, THY1, TIAM2, TIGAR, TIMM13, TIMM44, TIMM50, TIMM9, TIPRL, TJP1, TJP2, TKFC, TKT, TLN1, TLN2, TMED10, TMED2, TMEM126A, TMEM65, TMOD1, TMOD2, TMPO, TMT1A, TMX4, TNC, TNPO3, TNR, TOLLIP, TOM1, TOM1L2, TOMM22, TOMM40, TOMM70, TPD52, TPD52L2, TPI1, TPM1, TPM3, TPM4, TPP1, TPP2, TPPP, TPPP3, TPR, TPT1, TRAP1, TRIM2, TRIM28, TRIO, TSFM, TSLIG3B, TSN, TSPAN7, TST, TTC1, TTR, TTYH1, TUBA1A, TUBA4A, TUBA8, TUBAL3, TUBB, TUBB2A, TUBB2B, TUBB3, TUBB4A, TUBB4B, TUBB8, TUFM, TWF2, TXN, TXNL1, TXNRD1, U2AF2, UBA1, UBA2, UBA3, UBA6, UBAC1, UBC, UBE2D3, UBE2K, UBE2L3, UBE2M, UBE2N, UBE2O, UBE2V1, UBE2V2, UBQLN1, UBR4, UBXN1, UBXN6, UCHL1, UFM1, UGGT1, UGP2, UNC13A, UQCR10, UQCR11, UQCRB, UQCRC1, UQCRC2, UQCRFS1, USO1, USP14, USP5, USP7, USP9X, UTRN, VAMP1, VAMP2, VAPA, VAPB, VARS1, VAT1, VAT1L, VBP1, VCAN, VCL, VCP, VCPIP1, VDAC1, VDAC2, VDAC3, VIM, VPS11, VPS13A, VPS13C, VPS26B, VPS33A, VPS35, VPS50, VPS51, VSNL1, VTA1, WARS1, WASF1, WASF3, WASHC5, WASL, WDR1, WDR37, WDR44, WDR47, WDR48, WDR7, WFS1, WIPI2, WNK1, XPNPEP1, XPO1, XPO7, XPOT, XRCC5, XRCC6, YARS1, YARS2, YBX1, YES1, YKT6, YWHAB, YWHAE, YWHAG, YWHAH, YWHAQ, YWHAZ, ZMPSTE24, ZYX

Column: 40478_2018_524_MOESM3_ESM.xlsx-Novel_protein_322-Unnamed_1
Caption: (CLU), and UCH-L1 [1, 17, 19, 55]. In addition, our proteomic analysis also identified **3**  Table S3. List of novel proteins with altered abundances in AD identified in the present study. The fold changes of protein abundances in AD versus control are provided with corresponding P values and q values. (XLSX 51 kb)
Genes (322): AASDHPPT, ABAT, ABI1, ABLIM2, ACO1, ACOX1, ACSS1, ACYP1, ADD3, ADH5, AHCYL1, AHCYL2, AHSA1, AIFM1, ALDH1L1, ANXA4, AP1M1, APEH, APEX1, APPL1, APPL2, ARHGAP26, ARL15, ARPC2, ASPH, ASTN1, ATG7, ATIC, ATP1A1, ATP1A2, ATP1B1, ATP5F1D, ATP5MG, ATP5PO, ATP6AP1, ATP6V1G2, ATP8A1, ATP9A, BCAM, BCKDHA, BLVRA, BPNT1, BTF3, C2CD2, CADM4, CALU, CAMKV, CAMSAP3, CAPN5, CAPZA2, CARMIL2, CAVIN1, CD81, CDC37, CDC42, CDK18, CEP41, CHCHD3, CHGA, CHL1, CHMP5, CLASP1, CLINT1, CLPTM1, CLTA, CNTFR, COL6A1, COL6A2, COL6A3, COPB2, COPS6, COX6B1, CPLX2, CRAT, CRYZ, CTNNA1, CTNNA2, CTNND2, CYB5R1, CYB5R3, CYC1, CYRIB, DDX3X, DGKE, DIABLO, DNAJA1, DNAJA2, DNAJA3, DNAJB2, DNAJC13, DNAJC5, DNPEP, DPP10, EEF1B2, EEF2, EIF2AK2, EIF2S2, EIF3J, EIF4A1, EIF5, EIF6, ENOPH1, EPB41L2, EPB41L3, EPN1, ERLIN2, ESD, ESYT1, ESYT2, ETFA, EXOC2, EXOC6B, FAM120A, FARP1, FASN, FERMT2, FLII, FLNA, FNTA, FTO, G3BP2, GABRA1, GC, GGCT, GGT7, GIT1, GLIPR2, GLRX, GLRX3, GMFB, GNAI2, GNL1, GPM6A, GPX1, GRIA1, GRIPAP1, GSTZ1, HACD3, HACL2, HADH, HADHA, HBA1, HDHD2, HEBP1, HNRNPAB, HNRNPK, HNRNPM, HSD17B12, HSPA4L, HSPG2, HTRA1, HTRA2, IBA57, ICAM5, ILF2, IMPDH2, ITGAV, ITGB1, ITGB8, KCNAB2, KCTD12, LAMB2, LAMC1, LAMTOR2, LCP1, LDHA, LSAMP, LTA4H, LZIC, MAP2K1, MAP7D1, MAPRE3, MARK2, MECR, METTL26, MOGS, MPC2, MSN, MT-ND3, MTAP, MTCH1, MTCH2, MTFR1L, MTHFD1, MTSS2, MTX1, MVB12B, NAMPT, NAXE, NCAM1, NDRG2, NDUFA2, NDUFA7, NDUFAB1, NDUFS4, NECAB1, NECTIN1, NEFH, NID2, NIT2, NPTN, NT5E, NUDT4, NUP62, OMG, OPALIN, OPTN, PCBD1, PCBP1, PCSK1N, PDE1B, PDIA3, PDIA6, PDXK, PFDN2, PFDN6, PFN1, PGRMC1, PHF24, PLCD3, PPFIA2, PRAF2, PRKACA, PRKACB, PRKCE, PRPSAP1, PSMB3, PSMC3, PSMD1, PSMD14, PSMD5, PTGDS, PTGR1, PTPRA, PURB, PYGM, RAB27B, RAB3GAP2, RALB, RANGAP1, RAP1GAP, RAP1GDS1, RCN2, RDH11, RHOC, RHOG, ROGDI, RPL10, RPL13, RPL22, RPL24, RPL27, RPL9, RPLP2, RPS17, RPS20, RPS7, RPSA, SAE1, SAR1A, SAR1B, SCCPDH, SCG3, SDHA, SEC23A, SELENBP1, SEPTIN4, SERPINB6, SH3GLB1, SHTN1, SIRT5, SLC16A1, SLC25A3, SLC32A1, SLC4A1, SLK, SMS, SNCG, SND1, SNRPE, SNX30, SNX5, SORBS1, SPARCL1, SPTA1, SPTB, SRR, SSR4, STK39, STOM, STX12, STX7, SUCLG2, SVIP, SYNCRIP, SYNGR1, SYT11, TARDBP, TARS1, TBCB, TBCD, TECR, TF, TFG, THTPA, THY1, TIAM2, TLN2, TMOD1, TNPO3, TOMM22, TSFM, TTR, TUBAL3, TXNRD1, UBE2M, UFM1, UQCRC1, UTRN, VCL, WARS1, YBX1
